Paper: PMC5009435
Gene lists read by software from the paper's tables and supplementary files (Rummagene). Names were converted to human gene symbols, whatever the organism studied; row order is not kept.

Column: srep32516.nxml--Gene_Symbol; srep32516.nxml--Unnamed_0
Caption: pathologies for which the polyphenolic apple extracts have been reported to have chemopreventive action. **Table 5**  Gene expression data for the selected antioxidant targets, in colorectal adenocarcinoma and colon as controlAKR1D1DCXRGAMTGMPR2HPRT1HS3ST1HSPA1BKDM1ALTA4HMAOBMAPK14MMP16OATPRMT3PTGR2RAP1ARENUMPS
Genes (18): AKR1D1, DCXR, GAMT, GMPR2, HPRT1, HS3ST1, HSPA1B, KDM1A, LTA4H, MAOB, MAPK14, MMP16, OAT, PRMT3, PTGR2, RAP1A, REN, UMPS
